Paper: PMC11879226
Gene lists read by software from the paper's tables and supplementary files (Rummagene). Names were converted to human gene symbols, whatever the organism studied; row order is not kept.

Column: jeae313.nxml-Table_2-Unnamed_0
Genes (14): CCL4, IL6, GDF15, MMP12, KITLG, TNFRSF11B, TFF3, HAVCR1, TNFRSF10B, SLAMF1, PLAUR, ADM, TNFRSF1A, CCL3
